Paper: PMC8575963
Gene lists read by software from the paper's tables and supplementary files (Rummagene). Names were converted to human gene symbols, whatever the organism studied; row order is not kept.

Column: JEV2-10-e12165-s001.docx-1-Antibody
Caption: for all antibodies used, including company, catalog number and concentration, is provided in Table **S6**  Supporting Information  Click here for additional data file
Genes (22): PAX6, TJP1, BEST1, C3, CLU, CD63, NANOG, MITF, VSX2, APP, VTN, POU5F1, RLBP1, RPE65, IL13, SOD1, GOLGA2, PMEL, HSP90AA1, OTX2, CD81, TXN
